Paper: PMC10884844 (part 4 of 4)
Source: Rummagene, which extracts columns of genes from supplementary tables. Genes are given as human symbols even where the study used another organism, and not in the table's order.

Column: mmc1.xlsx-Tables1_Metabolic-related-Unnamed_114
Genes (28): ARAF CBLB CCNE2 CLTB CYBB EP300 EPS15 EXOC4 FANCL FASLG HTR1F IFNAR1 ITGA7 MYLK3 NCAM2 NDUFB7 NDUFC2 NT5M NTN4 OR1Q1 PDPK1 PRKCB PRKCG PTCH2 PUF60 RPS6KA1 SOD2 UQCRH

Column: mmc1.xlsx-Tables1_Metabolic-related-Unnamed_115
Genes (30): ADCY4 ADCY7 ANAPC4 ATP5F1C CALML6 CBL CDK6 CLDN3 CLN3 DNM1L EPHA5 FGF2 GHR HTR2C IFNAR2 IFNG ITGA5 ITGB3 MAPKAPK3 NCAM1 NDUFS1 NDUFV1 OR13A1 PDE1A PIK3R1 SHC2 SRSF5 TNFRSF10B UQCRFS1 WNT7A

Column: mmc1.xlsx-Tables1_Metabolic-related-Unnamed_116
Genes (29): ATF4 BAX CD58 CLTC CXCL1 EIF4E1B EPHA7 ERBB4 FGF21 GSK3B GUCY2D H2BC13 HSPA1A IFNAR1 IKBKG IL18RAP IL21 IMPDH1 ITGB4 MYH14 NDUFB8 NDUFV2 OPRL1 ORC4 PIK3R2 RAB3B SMURF2 SNRNP70 UQCRC2

Column: mmc1.xlsx-Tables1_Metabolic-related-Unnamed_117
Genes (27): ACP2 ACTB BAD CACNA1A CCNB2 CDC23 COX7B2 CXCL9 EPHA3 FBP2 GIPR HRAS IL20RB IMPDH2 IRS1 NDUFB6 NDUFS6 NEGR1 OR5H6 PCBP1 PDGFRB SHC1 TFRC TNFRSF10C UQCRC1 VASP WNT7B

Column: mmc1.xlsx-Tables1_Metabolic-related-Unnamed_118
Genes (28): CACNG2 CASP3 CBLB CDK7 CLDN11 EPHA2 GAA GRIN1 H2BC9 HTR2B IFNAR2 IL17RA IL2RA ITGB5 LIPE MAPK1 MAPK9 NDUFB9 NDUFS4 OR6F1 PIP4K2B PLCB3 POLR3H PPIL1 PSEN1 SH3GL2 TJP1 ZNF274

Column: mmc1.xlsx-Tables1_Metabolic-related-Unnamed_119
Genes (28): ACP5 CBL EPHA4 FGF23 GH1 GRIN2A H2BC17 IL22RA1 MAD2L2 MAPK10 MICA MKNK2 NDUFB3 NDUFB7 NDUFS5 NTRK2 OPRM1 OR2M5 PLCB4 POLR2J3 REST SDC3 SF3B6 SHC4 SMAP1 SRC WASF2 WNT8A

Column: mmc1.xlsx-Tables1_Metabolic-related-Unnamed_120
Genes (27): ADCY5 BRAF CACNG3 CLDN7 EIF4E2 ERBB2 GALR2 IL20RA ITGB6 LIF NAGA NDUFB1 NDUFS2 NDUFV1 NEDD4 OR8D2 ORC5 PIK3CG PIK3R3 POLR1A PTEN RAB11FIP2 SEMA4G SRSF4 UQCRB WNT3A WNT8B

Column: mmc1.xlsx-Tables1_Metabolic-related-Unnamed_121
Genes (28): ARAF CLDN4 CXCR5 DOCK1 ERBB3 FGFR2 GH2 H2BC14 HDAC1 IL2 IRS4 MAP2K2 MKNK2 MYH7B NAGLU NCR3 NDUFB2 NDUFB4 NDUFB8 OPRD1 OR4C16 POLR2J3 POLR3B PPP3CB SLC9A1 SRSF3 TRIM32 WNT2

Column: mmc1.xlsx-Tables1_Metabolic-related-Unnamed_122
Genes (27): CCL27 CD244 CHRNA7 COX6A2 DIAPH3 FES FGF18 FZR1 GUCY1B1 H2BC15 HCLS1 HDAC2 IL6R ITGB7 ITPR1 KDR LIFR MECOM NDUFS3 NDUFS6 NTRK1 OPRK1 OR4C11 PTPRM SNRPD1 TRIP10 WNT3

Column: mmc1.xlsx-Tables1_Metabolic-related-Unnamed_123
Genes (26): CCNH CDK4 CLDN3 CREB5 GABRA5 GUCA1C IL18R1 ITGAV KIT NDUFA10 NDUFB5 NDUFB9 NOS2 NOS3 PIK3R1 PIK3R3 PKLR PPP1R3B PPP3CA PPP3CB STK4 THOC2 TRIP12 VAV1 WAS WNT5A

Column: mmc1.xlsx-Tables1_Metabolic-related-Unnamed_124
Genes (26): AMOTL1 BAX CACNA1D CCNB3 CDK5 COX6A1 CRLF2 FGFR4 GABRA6 GUCY2C ITGA6 ITGB1 ITPR2 NDUFS5 OR1E1 PARK7 PIK3R2 PIK3R3 PPP3CA PREX1 SNRPC STK3 TNFSF4 UBE2F WASF1 WNT6

Column: mmc1.xlsx-Tables1_Metabolic-related-Unnamed_125
Genes (26): AKT3 ANAPC13 AVPR2 CALML6 CD40LG CLDN14 CNTN2 CTNNB1 CYC1 ENTPD4 GIT2 GRIN2C IFNK ITGB3 MAP2K1 MAPK8IP1 NDUFAB1 NDUFS2 OR1E2 PIK3CA PPIE RGS3 RHOA SOCS4 TNFRSF4 UQCRH

Column: mmc1.xlsx-Tables1_Metabolic-related-Unnamed_126
Genes (26): CACNA1E CD40 CD40LG CLDN9 CX3CR1 CXCR4 DNM1 FBXO2 FGFR2 FYN GABRA3 GPR37 MOS NDUFB4 NTRK3 OR1D4 PIK3CA PIK3CB PIKFYVE PKM PPP2CB PSEN2 SPRY2 SRSF2 UQCRFS1 VAV2

Column: mmc1.xlsx-Tables1_Metabolic-related-Unnamed_127
Genes (25): CCL3L3 CNTNAP1 CXCR2 EPHA6 FAS FGFR3 FZD3 GABRA4 GRIN2D GSK3B GUCY1A1 HERC4 IL6ST ITGB4 NDUFS3 OR1D5 PIK3CB PPP2CA PPP2R2C RAP1A SLC6A3 SNRPB SPP1 SRSF1 UQCRC2

Column: mmc1.xlsx-Tables1_Metabolic-related-Unnamed_128
Genes (22): AVPR1A CD40 CHRM5 COL1A1 CTNNA3 GUK1 H2AC13 ITGB5 KIT LDLRAP1 LRRK2 MAPT NDUFB5 NTN3 OR1A1 PDGFRB PIK3CD PPP2R1A PSEN1 SPRY1 UQCRC1 WWP2

Column: mmc1.xlsx-Tables1_Metabolic-related-Unnamed_129
Genes (22): CACNA1B CHP1 COL1A2 CXCR1 CYC1 DOCK1 EDA EPB41L2 GABRA1 GLG1 GUCY2F H3C13 IL7 NDUFA9 OR5F1 RAP1B RB1 RET SHC2 SIN3A TBL1X UBE2C

Column: mmc1.xlsx-Tables1_Metabolic-related-Unnamed_130
Genes (22): ADK AVPR1B CASP3 CCL28 CCR5 CDC26 CDH15 COX11 CXCL14 EPB41L1 FASLG G6PC1 H2AC18 ITGB6 NDUFA7 NDUFB3 NOS2 OR5AP2 PPP2R1B PPP3CB STAM2 TLN2

Column: mmc1.xlsx-Tables1_Metabolic-related-Unnamed_131
Genes (22): CACNA1C CLDN14 COX15 EPB41 FGFR3 FYN GABRA2 GHR H2AC17 HERC3 IL1A ITPA NDUFA8 NDUFB1 OR10H4 PDGFC PIP5K1A PPP3CA PRKCD PRKCZ ROCK2 SREBF1

Column: mmc1.xlsx-Tables1_Metabolic-related-Unnamed_132
Genes (21): BIRC6 CACNA1H DLG4 EDAR HCK HRH2 IFNL3 IRS1 ITGB7 NKD1 NLGN4X NOS1 OR8D1 PARD3 PIAS2 PIK3CG POLR1C PSD3 SNRPD1 UQCR11 VCL

Column: mmc1.xlsx-Tables1_Metabolic-related-Unnamed_133
Genes (20): ASAP3 CACNA1G CLDN9 CXCL8 ERCC8 FGFR1 FZD10 H2AC4 IFNL1 IL24 MYLK2 NDUFA6 OR4C46 PIK3CG PIP5K1B PTGDR SHC3 TBPL2 URAD VAV3

Column: mmc1.xlsx-Tables1_Metabolic-related-Unnamed_134
Genes (19): CACNA1F CACNA1I CNTF FGF14 FZD5 GABBR1 H2AC6 HSPA6 IRS4 ITGAV MID1 NDUFB2 NDUFV3 OR4C6 PIK3R1 POLE4 RAC2 SOCS4 VEGFA

Column: mmc1.xlsx-Tables1_Metabolic-related-Unnamed_135
Genes (18): ADRA1D ATF4 CACNA1S CLCA2 CNTFR COX6B2 EP300 FGF17 H2AC16 ITGB1 NKD2 PIK3CA PIK3R1 RAB5C RRM1 SH2D1A VEGFC WASL

Column: mmc1.xlsx-Tables1_Metabolic-related-Unnamed_136
Genes (17): ADCY4 ADRA1B COX4I2 DAB2 FGF16 H2AC14 ITGAX ITGB8 ITPR1 OR4S2 PIK3CB PIK3R2 POLR3D RASGRP2 TAB1 TCF7L1 TNFSF13B

Column: mmc1.xlsx-Tables1_Metabolic-related-Unnamed_137
Genes (18): ADRA1A CALML6 CHP1 FGF10 FOS H2BC1 IL1B MAP2K1 NDUFA10 OR6B2 PDGFC PIM1 RRM2 RUVBL1 SMURF2 TNNC1 VAV2 VEGFB

Column: mmc1.xlsx-Tables1_Metabolic-related-Unnamed_138
Genes (16): ADCY4 CUL2 GHR H2AC15 HRAS IFNL2 ITGB2 NDUFAB1 NT5C3A OR5D18 PLCD4 PPARD PXN SNCA TAOK2 VEGFA

Column: mmc1.xlsx-Tables1_Metabolic-related-Unnamed_139
Genes (15): CCR3 CHMP3 FGF20 FSHB GRB2 MAPT NDUFA9 OR5L1 P2RX2 PAK5 PDE8B PIK3CD PPP3CB RPS6KA6 VEGFC

Column: mmc1.xlsx-Tables1_Metabolic-related-Unnamed_140
Genes (15): CCND1 CCR4 FGF11 ITPKA LIF LPAR3 NDUFA7 NDUFB10 OR5D14 PFN4 POLR3GL PPP3R2 TP53 VEGFB VPS37A

Column: mmc1.xlsx-Tables1_Metabolic-related-Unnamed_141
Genes (15): ADORA2A CACNG8 CCR9 CXCR6 EGFR FGF12 GH1 GHRHR GNA12 NDUFA8 NDUFS8 NT5E OR8U1 PDGFA PPP3CA

Column: mmc1.xlsx-Tables1_Metabolic-related-Unnamed_142
Genes (15): BCL2 CCR5 DNAH3 GH2 IL2RG ITPKB NDUFC1 NGFR NPR2 OR6C6 PDGFC PPP2R5A PPP5C PTAFR WNT10A

Column: mmc1.xlsx-Tables1_Metabolic-related-Unnamed_143
Genes (15): EGFR FGF13 GHSR IFNW1 IL22RA2 NDUFC2 NPR1 OR4B1 PDGFB PPP2R5E PPP3CC PRKCZ UQCR11 VCL VPS37B

Column: mmc1.xlsx-Tables1_Metabolic-related-Unnamed_144
Genes (15): ADORA2B CACNG6 CCR6 GNA13 IL2RB LIFR MLNR NDUFA6 NDUFS1 OR4X2 PDE10A PDGFA PDGFRA PPP2R5D WNT4

Column: mmc1.xlsx-Tables1_Metabolic-related-Unnamed_145
Genes (15): ACVRL1 ARHGAP5 CBLB CCR7 CHRM1 ENTPD6 ITPR1 LHB NDUFV2 NDUFV3 OR8D4 PPP2R5C PPP3R1 SMAD3 TSLP

Column: mmc1.xlsx-Tables1_Metabolic-related-Unnamed_146
Genes (15): BCAR1 CACNG7 CBL CCR8 CHRM2 COX6B2 ENTPD2 ETS1 FSHR IL4 ITPR2 NDUFB6 OR4X1 PDGFB PPP2R5B

Column: mmc1.xlsx-Tables1_Metabolic-related-Unnamed_147
Genes (15): CCL4L2 COX4I2 CYFIP1 ENTPD5 FZD2 GNAL GRB2 HTR4 IL4R LHCGR MAP2K4 NDUFS4 PAK1 PSD SMAD4

Column: mmc1.xlsx-Tables1_Metabolic-related-Unnamed_148
Genes (15): ACVR2B ATF2 CHRM4 ENTPD3 GH1 GPX1 MAPK3 NDUFB7 NEDD4 OR6C65 SFRP5 SMAD2 SPHK2 SPRY3 VEGFD

Column: mmc1.xlsx-Tables1_Metabolic-related-Unnamed_149
Genes (15): CHRM3 CRK CXCL16 EGF GH2 HTR5A IL5 NDUFV1 NUDT5 OR6C68 PDGFRA PDGFRB RUNX1 SFRP4 TBP

Column: mmc1.xlsx-Tables1_Metabolic-related-Unnamed_150
Genes (15): ACVR2A ADORA3 AP2S1 CHP1 CRKL ENTPD1 HTR6 IKBKG ITGB8 JMJD7-PLA2G4B NDUFB8 OR8B4 PARD6G PIK3CG RAC1

Column: mmc1.xlsx-Tables1_Metabolic-related-Unnamed_151
Genes (14): ACVR1B AP2M1 CCND2 GRIN3A HRAS HTR7 MAP4K3 NDUFS6 OR52E2 PFAS RDX SH3KBP1 SOCS7 SOS1

Column: mmc1.xlsx-Tables1_Metabolic-related-Unnamed_152
Genes (14): ACVR1 ARFGAP2 CDC42 CREB3L2 HRH1 HTR2A IL5RA MAPK1 NDUFB9 NT5C1B OR52J3 PLA2G6 PXN WNT1

Column: mmc1.xlsx-Tables1_Metabolic-related-Unnamed_153
Genes (13): ACTN2 APRT CYFIP2 GRIN3B HTR2C IKBKG NDUFS5 NDUFS8 OR5D16 PIK3R1 PLA2G2E RUNX1T1 VEGFD

Column: mmc1.xlsx-Tables1_Metabolic-related-Unnamed_154
Genes (14): CCND3 HRAS HTR2B IL6 MAS1 NDUFB10 NDUFS2 OR4K1 PAK5 PLA2G10 PRPS1L1 RAB4A TNFRSF13B WNT7A

Column: mmc1.xlsx-Tables1_Metabolic-related-Unnamed_155
Genes (14): ACTN3 CBLB EHD4 F2 GSK3B IL25 MAP4K4 NDUFC1 OR4D6 P2RX6 PDGFA PIK3R2 PPAT PPP3CB

Column: mmc1.xlsx-Tables1_Metabolic-related-Unnamed_156
Genes (13): CCR1 F2R FGF22 NDUFB4 NDUFC2 NME7 OR5A1 RAB5A RPS6KA5 SLC8A2 SOS2 TNFSF15 WNT7B

Column: mmc1.xlsx-Tables1_Metabolic-related-Unnamed_157
Genes (13): AP2S1 AVPR1A BRAF CBL EPO GCGR GSK3A NDUFS3 NDUFV2 NT5C OR5D13 PAK3 PDGFB

Column: mmc1.xlsx-Tables1_Metabolic-related-Unnamed_158
Genes (13): ALLC AVPR1B CRHR2 EHD2 IKBKB IL9R NDUFS1 OR5A2 PDGFRA PPP3CA PRKCB WNT8A XCL2

Column: mmc1.xlsx-Tables1_Metabolic-related-Unnamed_159
Genes (13): APP CXCL1 HRH2 IL2RA ITK NDUFS4 OR2A4 P2RY10 PLA2G4B POLR1H RAF1 TMSB4X WNT8B

Column: mmc1.xlsx-Tables1_Metabolic-related-Unnamed_160
Genes (12): ADRA1D BCAR1 CCL1 EHD3 GLRA2 MAP3K11 NDUFB5 NDUFB6 OR52K2 PRKCA TNF WNT2

Column: mmc1.xlsx-Tables1_Metabolic-related-Unnamed_161
Genes (12): ADRA1B AP2M1 CACNA2D2 CDK5 CTNNA2 CXCL13 CXCR5 NDUFV1 OR4D11 OXTR PAK1 SHC1

Column: mmc1.xlsx-Tables1_Metabolic-related-Unnamed_162
Genes (12): ADRA1A CRK FAS FGF23 GLRA1 GNG12 IFNA5 IL1A NDUFB7 OR52M1 PAK2 SNF8

Column: mmc1.xlsx-Tables1_Metabolic-related-Unnamed_163
Genes (12): CYC1 EZR GLP1R GRPR IFNA4 MYL9 NDUFS6 OR2A5 PLA2G2F ROCK2 SRC WNT3

Column: mmc1.xlsx-Tables1_Metabolic-related-Unnamed_164
Genes (12): CD38 CHP1 CRKL DAXX GLP2R IFNA2 NDUFB8 OR8K5 RAP1A RASSF5 RHOA VPS4B

Column: mmc1.xlsx-Tables1_Metabolic-related-Unnamed_165
Genes (12): AKT3 CALML6 CDC42 CRHR1 NDUFS5 OR6B3 PIK3R3 PPP3CB PRKCG STAM2 TNFRSF6B WNT5A

Column: mmc1.xlsx-Tables1_Metabolic-related-Unnamed_166
Genes (11): ACTN2 CHMP2A GADD45G GPR50 IFNA1 MYL11 NDUFB9 OR51A7 PTAFR RAP1B WNT6

Column: mmc1.xlsx-Tables1_Metabolic-related-Unnamed_167
Genes (11): ACTN3 CTNNB1 CXCR2 ERBB2 FGF20 GIT1 OR51T1 P2RX4 PPARG PPP3CA TIAM2

Column: mmc1.xlsx-Tables1_Metabolic-related-Unnamed_168
Genes (11): CACNA1H CCNA1 CXCR1 GRK6 NDUFS2 OR51A4 P2RX5 PF4 RAC2 RELB SOS2

Column: mmc1.xlsx-Tables1_Metabolic-related-Unnamed_169
Genes (10): CACNA1G FGF18 IL9 MAPKAPK5 OR51A2 P2RX1 PAK3 RABEP1 RAC3 TP53

Column: mmc1.xlsx-Tables1_Metabolic-related-Unnamed_170
Genes (11): CACNA1I CCL28 CXCL2 GLRB KDR MAPK12 NDUFB4 OR8A1 RAF1 STK4 VPS45

Column: mmc1.xlsx-Tables1_Metabolic-related-Unnamed_171
Genes (11): CXCL3 CYSLTR2 IL7R MYLK2 NDUFS3 OR51L1 P2RX3 PAK2 RAB11FIP3 RELA STK36

Column: mmc1.xlsx-Tables1_Metabolic-related-Unnamed_172
Genes (11): CLTA CXCL8 FZD10 GNA12 LHCGR MYL9 NDUFB5 NPY4R OR5AS1 PF4V1 PPP1CA

Column: mmc1.xlsx-Tables1_Metabolic-related-Unnamed_173
Genes (11): CCKAR CLTB CYC1 FZD5 GRK6 HSPA8 IL12RB1 MAPK3 OR1B1 RHOA TBXA2R

Column: mmc1.xlsx-Tables1_Metabolic-related-Unnamed_174
Genes (10): ARHGAP35 BRS3 CLTA CLTC HSPB1 IL12B MYLK3 OR1J1 PIK3CA PTEN

Column: mmc1.xlsx-Tables1_Metabolic-related-Unnamed_175
Genes (11): CHMP4C CLTB F2RL1 HRH1 IL13 INS OR10G7 PIK3CB PIK3R3 PTPRR RAC1

Column: mmc1.xlsx-Tables1_Metabolic-related-Unnamed_176
Genes (11): CHP1 CLTC CXCL9 GRK4 IL12RB2 LAMTOR3 MYL11 OR10G4 SOS1 TAAR1 TCF7L1

Column: mmc1.xlsx-Tables1_Metabolic-related-Unnamed_177
Genes (11): CALML6 CCKBR GADD45A HDAC1 IL11RA MAPK1 OR5M1 PARD3 PIK3CD RAC2 RALGDS

Column: mmc1.xlsx-Tables1_Metabolic-related-Unnamed_178
Genes (10): GRK5 HDAC2 IL12A MAPK8 MCHR2 NCF1 NGF OR5M10 PTCH1 WASL

Column: mmc1.xlsx-Tables1_Metabolic-related-Unnamed_179
Genes (10): ASAP1 CHRM5 DDIT3 EGFR ELMO1 F2RL2 KDR MITF OR6M1 TBPL1

Column: mmc1.xlsx-Tables1_Metabolic-related-Unnamed_180
Genes (10): CTNNA3 GSK3B HTT MAP3K14 NTRK1 NTSR1 OR6X1 RAC3 SHC2 TNFRSF1B

Column: mmc1.xlsx-Tables1_Metabolic-related-Unnamed_181
Genes (9): EPN1 FOS IFNA17 MYLK2 NMBR OR8G5 PPBP TAOK1 TNR

Column: mmc1.xlsx-Tables1_Metabolic-related-Unnamed_182
Genes (8): EGF GRK4 LAMA1 OR12D3 PDGFA SSH3 TAAR9 TNFRSF1A

Column: mmc1.xlsx-Tables1_Metabolic-related-Unnamed_183
Genes (8): FGF22 IFNA21 LAMA3 LPAR6 OR5M9 PARD3 PIAS3 PPP1CA

Column: mmc1.xlsx-Tables1_Metabolic-related-Unnamed_184
Genes (8): GRK5 MAPK3 NKX3-1 OR5B17 P2RY4 PDGFB TNFRSF18 TNXB

Column: mmc1.xlsx-Tables1_Metabolic-related-Unnamed_185
Genes (8): ARHGAP35 IFNA6 ITGA3 LAMA2 NLK OR1L8 P2RY6 PIK3CG

Column: mmc1.xlsx-Tables1_Metabolic-related-Unnamed_186
Genes (8): APC2 CCR3 INSRR ITGA6 OR10Q1 PDGFRA PIK3R1 S1PR1

Column: mmc1.xlsx-Tables1_Metabolic-related-Unnamed_187
Genes (8): ARPC2 ITGA2 ITGA2B OR1N2 P2RY11 PRKACA TNFRSF12A VAV3

Column: mmc1.xlsx-Tables1_Metabolic-related-Unnamed_188
Genes (8): CREBBP FGF19 IFNA7 LPAR1 LYN OR1N1 PRKACB SRC

Column: mmc1.xlsx-Tables1_Metabolic-related-Unnamed_189
Genes (8): CCR4 COL4A6 ITGA1 OR8J1 PAK1 PIK3R2 RAC1 S1PR3

Column: mmc1.xlsx-Tables1_Metabolic-related-Unnamed_190
Genes (7): IFNA8 OR51V1 PDGFRB PIK3CA PRKACG RXFP2 SOS1

Column: mmc1.xlsx-Tables1_Metabolic-related-Unnamed_191
Genes (7): CCR5 CRK EDNRA MAPK1 MMP2 OR1S2 PIK3CB

Column: mmc1.xlsx-Tables1_Metabolic-related-Unnamed_192
Genes (7): BRCA2 CDC25B GSN HTR1D IFNA10 OR1S1 PIK3CD

Column: mmc1.xlsx-Tables1_Metabolic-related-Unnamed_193
Genes (7): CCR6 COL4A1 CRKL EGFR OR9Q1 P2RY1 SHC2

Column: mmc1.xlsx-Tables1_Metabolic-related-Unnamed_194
Genes (7): COL6A6 EGF HTR1B IFNA13 MAP3K13 MMP1 OR8U3

Column: mmc1.xlsx-Tables1_Metabolic-related-Unnamed_195
Genes (7): BRAF CCR7 MYLK3 OR9Q2 P2RX7 PLA2G2D SSH1

Column: mmc1.xlsx-Tables1_Metabolic-related-Unnamed_196
Genes (7): CDC42 COL4A2 FYN HTR1E IFNA14 NCKAP1L OR8B12

Column: mmc1.xlsx-Tables1_Metabolic-related-Unnamed_197
Genes (7): CCR8 CTSG MMP9 OR8K3 PIK3CG RASGRP1 RRAS

Column: mmc1.xlsx-Tables1_Metabolic-related-Unnamed_198
Genes (7): ARAF CACNA2D1 IFNA16 MLH1 OR8K1 P2RY2 PIK3R1

Column: mmc1.xlsx-Tables1_Metabolic-related-Unnamed_199
Genes (7): CACNB1 COL4A4 GNG12 HTR1A IL26 OR6T1 PIK3R2

Column: mmc1.xlsx-Tables1_Metabolic-related-Unnamed_200
Genes (6): CXCL16 GZMA MRAS OR10S1 SPI1 SRF

Column: mmc1.xlsx-Tables1_Metabolic-related-Unnamed_201
Genes (6): CACNB2 EDNRB IKBKB IL10 ITGA6 OR1K1

Column: mmc1.xlsx-Tables1_Metabolic-related-Unnamed_202
Genes (6): CHRM1 DIAPH2 EDA2R MDM2 OR4D5 SOS2

Column: mmc1.xlsx-Tables1_Metabolic-related-Unnamed_203
Genes (6): ARNT2 CACNB3 CHRNA10 IL10RA ITGA2 OR2A2

Column: mmc1.xlsx-Tables1_Metabolic-related-Unnamed_204
Genes (6): CACNB4 CHRM2 IL10RB ITGA1 ITGAV OR8H2

Column: mmc1.xlsx-Tables1_Metabolic-related-Unnamed_205
Genes (6): CHRM4 CHUK EPOR ITGB1 OR8H3 TIAM2

Column: mmc1.xlsx-Tables1_Metabolic-related-Unnamed_206
Genes (6): AKT3 CACNG1 CHRM3 IL11 OR10G9 PIK3CA

Column: mmc1.xlsx-Tables1_Metabolic-related-Unnamed_207
Genes (6): EGLN2 IL3RA LTB4R2 OR5T1 PIK3CB PRKCB

Column: mmc1.xlsx-Tables1_Metabolic-related-Unnamed_208
Genes (6): DAPK3 IL3 OR5T3 PIK3CD RAF1 TAAR8

Column: mmc1.xlsx-Tables1_Metabolic-related-Unnamed_209
Genes (6): ARHGEF1 CNR2 EGLN3 IL2RG OR5T2 PRKCA

Column: mmc1.xlsx-Tables1_Metabolic-related-Unnamed_210
Genes (6): CNR1 DAPK1 EGFR MYLK3 OR56A4 TNF

Column: mmc1.xlsx-Tables1_Metabolic-related-Unnamed_211
Genes (6): CYSLTR1 IL2RB OR5B21 PAK2 PIAS1 PIK3CG

Column: mmc1.xlsx-Tables1_Metabolic-related-Unnamed_212
Genes (6): CALCR CCR1 FGF20 MKNK1 OR56A1 PIK3R1

Column: mmc1.xlsx-Tables1_Metabolic-related-Unnamed_213
Genes (6): GNRHR OR8H1 PIK3R2 PLA2G3 RELA XCL2

Column: mmc1.xlsx-Tables1_Metabolic-related-Unnamed_214
Genes (5): APPL1 GABBR2 IFNGR2 OR51F1 PRKCG

Column: mmc1.xlsx-Tables1_Metabolic-related-Unnamed_215
Genes (5): EGF FH OR10G8 PTPN7 TAAR5

Column: mmc1.xlsx-Tables1_Metabolic-related-Unnamed_216
Genes (5): CALML6 CCL1 LPAR2 RAPGEF2 VEGFA

Column: mmc1.xlsx-Tables1_Metabolic-related-Unnamed_217
Genes (5): HSP90AA1 HSPA1L OR52N1 TNFRSF10A VIPR2

Column: mmc1.xlsx-Tables1_Metabolic-related-Unnamed_218
Genes (5): CACNA1A IFNG OR5M8 VEGFC VIPR1

Column: mmc1.xlsx-Tables1_Metabolic-related-Unnamed_219
Genes (5): GPR156 HSPA1B IFNGR1 OR5M3 VEGFB

Column: mmc1.xlsx-Tables1_Metabolic-related-Unnamed_220
Genes (5): OR5M11 RAC2 TAAR2 TNFRSF10D WNT5B

Column: mmc1.xlsx-Tables1_Metabolic-related-Unnamed_221
Genes (5): CCND1 GRM4 HSPA2 IFNB1 OR5K2

Column: mmc1.xlsx-Tables1_Metabolic-related-Unnamed_222
Genes (5): CACNA1D GRM5 OR51B4 TNFRSF11A TRAF4

Column: mmc1.xlsx-Tables1_Metabolic-related-Unnamed_223
Genes (5): BCL2 CACNA1E GRM2 OR13D1 TNFRSF10B

Column: mmc1.xlsx-Tables1_Metabolic-related-Unnamed_224
Genes (5): IFNAR1 KISS1R OR52A5 PDGFA RAC3

Column: mmc1.xlsx-Tables1_Metabolic-related-Unnamed_225
Genes (5): CACNA1B FGF22 GRM3 OR51M1 TNFRSF10C

Column: mmc1.xlsx-Tables1_Metabolic-related-Unnamed_226
Genes (5): GRM8 HSPA1A IFNAR2 OR4D9 PDGFB

Column: mmc1.xlsx-Tables1_Metabolic-related-Unnamed_227
Genes (5): BCL2L1 CHRNG IL1RAP OR51B6 PLA2G12B

Column: mmc1.xlsx-Tables1_Metabolic-related-Unnamed_228
Genes (5): CACNA1C CHRNE IL1B OR4D10 PDGFRA

Column: mmc1.xlsx-Tables1_Metabolic-related-Unnamed_229
Genes (5): AMHR2 DUSP8 GRM6 MSH2 OR5AN1

Column: mmc1.xlsx-Tables1_Metabolic-related-Unnamed_231
Genes (5): AMH CACNA1S HRH3 OR51G2 VEGFD

Column: mmc1.xlsx-Tables1_Metabolic-related-Unnamed_232
Genes (5): GRM7 IL2RA MAP4K1 OR5AR1 RALBP1

Column: mmc1.xlsx-Tables1_Metabolic-related-Unnamed_233
Genes (5): GRM1 HSP90AB1 IL20RB OR2AE1 TNFRSF1A

Column: mmc1.xlsx-Tables1_Metabolic-related-Unnamed_234
Genes (5): CHRNA9 DUSP9 IL21 MSH3 OR51E2

Column: mmc1.xlsx-Tables1_Metabolic-related-Unnamed_235
Genes (5): CRK F2RL3 OR4F16 PPM1A TNFSF18

Column: mmc1.xlsx-Tables1_Metabolic-related-Unnamed_236
Genes (5): CHRNA6 CYCS IL2 OR51Q1 PPM1B

Column: mmc1.xlsx-Tables1_Metabolic-related-Unnamed_237
Genes (5): CHRNA5 CRKL IL20RA MAPK3 OR51G1

Column: mmc1.xlsx-Tables1_Metabolic-related-Unnamed_238
Genes (5): BMPR2 CCNE1 GRIK5 OR2Z1 RPS6KA4

Column: mmc1.xlsx-Tables1_Metabolic-related-Unnamed_239
Genes (5): BMPR1A CACNA2D4 CHRNA4 DCC OR51I1

Column: mmc1.xlsx-Tables1_Metabolic-related-Unnamed_240
Genes (5): CDC42 GRIN1 HSPA6 IL6R OR51I2

Column: mmc1.xlsx-Tables1_Metabolic-related-Unnamed_241
Genes (5): BMPR1B CDH1 GRIN2A MAPK7 OR52D1

Column: mmc1.xlsx-Tables1_Metabolic-related-Unnamed_242
Genes (5): CHRNA7 CRLF2 FGF19 OR52H1 SOS2

Column: mmc1.xlsx-Tables1_Metabolic-related-Unnamed_243
Genes (5): E2F1 GRIN2B IL6ST OR5V1 RAC1

Column: mmc1.xlsx-Tables1_Metabolic-related-Unnamed_244
Genes (5): CHRNA1 CHUK IFNK OR2B2 SOS1

Column: mmc1.xlsx-Tables1_Metabolic-related-Unnamed_245
Genes (5): CLCA1 GRIN2C IL7 MAPK1 ZBTB16

Column: mmc1.xlsx-Tables1_Metabolic-related-Unnamed_246
Genes (5): CHRM5 DUSP14 OR1I1 PF4 RAF1

Column: mmc1.xlsx-Tables1_Metabolic-related-Unnamed_247
Genes (5): CXCL2 GRIN2D MAP4K2 OR52E4 PRKCB

Column: mmc1.xlsx-Tables1_Metabolic-related-Unnamed_248
Genes (5): CHRNA3 CXCL3 MAPK8 PRKCA PRKX

Column: mmc1.xlsx-Tables1_Metabolic-related-Unnamed_249
Genes (5): BMP2 CHRNA2 EGFR OR52N2 SLC2A1

Column: mmc1.xlsx-Tables1_Metabolic-related-Unnamed_250
Genes (5): CEBPA MAPKAPK2 NR3C1 OR52E6 PF4V1

Column: mmc1.xlsx-Tables1_Metabolic-related-Unnamed_251
Genes (5): BMP7 EGF FADD OR52N5 S1PR2

Column: mmc1.xlsx-Tables1_Metabolic-related-Unnamed_252
Genes (5): IFNL3 LTB4R OR2J3 RHOA RRAS

Column: mmc1.xlsx-Tables1_Metabolic-related-Unnamed_253
Genes (5): GRIK4 IFNL1 OR2B3 RAD51 TAOK3

Column: mmc1.xlsx-Tables1_Metabolic-related-Unnamed_254
Genes (5): ELOC GNG12 OR52N4 P2RY8 TNFRSF21

Column: mmc1.xlsx-Tables1_Metabolic-related-Unnamed_256
Genes (5): CHRNB2 ELOB IFNL2 IL1B OR52E8

Column: mmc1.xlsx-Tables1_Metabolic-related-Unnamed_257
Genes (5): CHRNB3 CXCL8 FASLG MRAS OR9G1

Column: mmc1.xlsx-Tables1_Metabolic-related-Unnamed_258
Genes (5): CHRNB4 IFNW1 NTF3 OR13J1 RAC2

Column: mmc1.xlsx-Tables1_Metabolic-related-Unnamed_259
Genes (5): DVL3 IL1R1 OR8J3 P2RX2 PPBP

Column: mmc1.xlsx-Tables1_Metabolic-related-Unnamed_260
Genes (5): ERBB2 OR5B12 S1PR4 TP53 TSLP

Column: mmc1.xlsx-Tables1_Metabolic-related-Unnamed_261
Genes (5): DVL2 FAS IL4 OR56A3 P2RY13

Column: mmc1.xlsx-Tables1_Metabolic-related-Unnamed_262
Genes (5): BID IL4R NR4A1 OR56A5 SCTR

Column: mmc1.xlsx-Tables1_Metabolic-related-Unnamed_263
Genes (5): IL5 OR51B2 P2RX6 PLA2G2C TGFA

Column: mmc1.xlsx-Tables1_Metabolic-related-Unnamed_264
Genes (5): FASLG IL5RA OR5AK2 P2RY14 RAC3

Column: mmc1.xlsx-Tables1_Metabolic-related-Unnamed_265
Genes (5): IL6 NPFFR1 NTRK2 OR52L1 RXRB

Column: mmc1.xlsx-TableS2_Cluster_DEGs-Tag
Genes (140): ADAP2 AIF1 ALOX5AP ANPEP APLNR APOE APOL1 ARHGDIB BARX1 BNIP3 BST2 C1QA C1QB C1QC C1R C1S C1orf162 C2 C3 C3AR1 C5AR1 CA3 CCL2 CCL5 CCR1 CD14 CD163 CD209 CD4 CD52 CD53 CD74 CD82 COCH COL11A2 COL2A1 COL5A3 CORO1A CSF1 CSF1R CST3 CTSS CXCL10 CXCL9 CYBB CYTH4 DLX4 EEF1A2 EPYC ERAP2 EVI2B F13A1 FCER1G FCGR2A FCGR3A FERMT3 FGFBP2 FGL2 FOLR2 FPR3 GIMAP4 GJA4 GPR34 GZMA HBA2 HCLS1 HCST HLA-B HLA-DMA HLA-DMB HLA-DOA HLA-DPA1 HLA-DPB1 HLA-DQA1 HLA-DQA2 HLA-DQB1 HLA-DRA HLA-DRB1 HLA-DRB5 HMOX1 HSPB8 IFITM1 IGSF21 IL10RA IL32 ITGB2 LAIR1 LAPTM5 LCP1 LGALS9 LPAR3 LRRC25 LST1 LTBP2 LY86 LY96 LYZ MNDA MPEG1 MRC1 MS4A4A MS4A6A MS4A7 MSR1 NCF4 NKG7 NPW PLEK POSTN PTPN6 PYCARD RAC2 RBP4 RNASE1 RNASE6 S100A9 SASH3 SELPLG SERPING1 SFRP4 SIGLEC1 SLAMF8 SLC15A3 SLCO2B1 SOST SPI1 SRGN STAB1 TMEM176A TMEM176B TNFSF10 TNFSF13B TREM2 TYMP TYROBP UCHL1 VAMP8 VCAM1 VSIG4 WAS

Column: mmc1.xlsx-S8_Risk_DEGs-Tag
Genes (44): ACP5 AIF1 ALOX5AP APOC1 APOE BST2 C1QA C1QB C1QC CCL2 CD14 CD163 CD53 CD74 CFI COL2A1 CSF1R CXCL10 CYBB FCER1G FOLR2 GZMA HCST HLA-DMA HLA-DRA HLA-DRB1 HMOX1 IFI27 ITGB2 LAPTM5 LYZ MS4A6A PPARG RAC2 RNASE1 RNASE6 S100A9 SLC37A2 SPI1 TRPV2 TYROBP VAMP8 VSIG4 WAS
